Paper: PMC6747176
Gene lists read by software from the paper's tables and supplementary files (Rummagene). Names were converted to human gene symbols, whatever the organism studied; row order is not kept.

Column: ijms-20-04083.nxml--Gene_Name
Caption: calculated by the comparative threshold cycle method (2−ΔΔCt). Human primer sequences are shown in **Table 1**  Primer SequencesVEGFTGF-βIL-6INSULINIGF1IGF1RNGN3NEURODNKX2.2NKX6.1PDX1ACTINISL-1MIP-2
Genes (8): NKX6-1, NKX2-2, PDX1, VEGFA, IGF1, IGF1R, IL6, NEUROD1
